Paper: PMC4429045
Gene lists read by software from the paper's tables and supplementary files (Rummagene). Names were converted to human gene symbols, whatever the organism studied; row order is not kept.

Column: v1.xml-TABLE_1-CLASSIFICATION
Genes (16): ESR1, RPRM, EYA4, GSTM2, GPX3, CDH13, RUNX3, TIMP3, SOCS3, TAC1, IGFBP7, NELL1, SFRP1, MYOD1, WIF1, SST
